Paper: PMC11565169
Gene lists read by software from the paper's tables and supplementary files (Rummagene). Names were converted to human gene symbols, whatever the organism studied; row order is not kept.

Column: can-23-4099_table_s1_suppst1.docx-0-Serum_Cytokines
Genes (21): IFNG, IL5, IL2, IL18, IL22, CXCL2, CCL7, CXCL1, IL6, CCL5, IL27, CXCL10, IL13, TNF, CCL2, CCL4, IL10, CCL11, CCL3, IL17A, IL9
